Paper: PMC8394161
Gene lists read by software from the paper's tables and supplementary files (Rummagene). Names were converted to human gene symbols, whatever the organism studied; row order is not kept.

Column: WJCO-12-609.nxml--Unnamed_1
Caption: metastasis, recent studies have provided much information on the regulatory roles of miRNAs (Figure **1**)  Metastasis-regulating miRNAs in esophageal squamous cell carcinomaNotch2E-cadherinTSGA10TGFBR2TGFβPCD4PTENCOX2MMP2VEGFSNAI1MMP2, MMP9, and FNDC3BCD44Yin Yang-1ITGAVSMAD7ZEB1SMAD4MMP14, FSCN1PLCE1VimentinKindlin-2BMI1TSPAN15SHOX2MMP13CD133 and VEGFSlugMMP3 and VimentinADAMTS1PITX2TGFBR2 and ZEB1SCAIFAKMAGE-A family proteins
Genes (21): PITX2, SCAI, VEGFA, ITGAV, MMP2, SNAI1, SMAD4, BMI1, TGFBR2, CD44, TSGA10, ADAMTS1, MMP13, ZEB1, MT-CO2, SHOX2, TSPAN15, SMAD7, PTK2, PTEN, PLCE1
